Gene lists read by software from the paper's tables and supplementary files (Rummagene). Names were converted to human gene symbols, whatever the organism studied; row order is not kept.

Genes (6): NRF1, YY1, XCL1, GABPA, SP1, MAX
Column: supp_gr.257576.119_Supplemental_Table_S3.xlsx-Differential_analysis_results-Differential_analysis_performed_with_DESeq2_Significance_was_called_with_a_padj_value_0_05
Caption: Supplemental Material

Paper: PMC7605266
